Paper: PMC10703319
Source: Rummagene, which extracts columns of genes from supplementary tables. Genes are given as human symbols even where the study used another organism, and not in the table's order.

Column: pone.0295291.s003.xlsx-Sheet1-KO_gene
Caption: vs. L-60 m comparison, with 34 DEGs up-regulated and 30 DEGs down-regulated (Fig 1B, **S1**)  Up-regulated DEGs in comparison between L-C vs. L-30m and L-C vs. L-60m.(XLSX)  Click here for additional data file
Genes (11): SARDH, ARSB, UNC119, TTN, PPP1R9B, SEC24B, VWA7, PEDS1, TYR, RPP40, BAIAP3

Column: pone.0295291.s005.docx-0-Gene_name
Caption: DEGs showed relatively complete functional annotation information or biological function related to this study (**S3 Table**)  Cored and up-regulated DEGs during AFB1 injection in hepatopancreas.(DOCX)  Click here for additional data file
Genes (7): RPP40, ARSB, BAIAP3, SARDH, UNC119, TYR, PEDS1
